Paper: PMC3150628
Gene lists read by software from the paper's tables and supplementary files (Rummagene). Names were converted to human gene symbols, whatever the organism studied; row order is not kept.

Column: v1.xml-Table_1-Gene
Genes (5): BIN1 CLU CR1 PICALM TOMM40
